Source: Rummagene, which extracts columns of genes from supplementary tables. Genes are given as human symbols even where the study used another organism, and not in the table's order.

Genes (15): CAP1, CHI3L1, DCXR, EEF1A1, ENG, HSP90AA1, HSPA8, IGLL5, LPA, ORM1, PSMB2, RETN, SH3BGRL3, UGP2, ZYX
Column: fmicb-09-00330.nxml--Gene_symbol
Caption: Table **2**  Differentially expressed proteins in the sera of HIV positive patients with active tuberculosis (TB) relative to controls (only HIV positive patients)ENGUGP2EEF1A1IGKV1-16PSMB2HSP90AA1HSPA8IGLL5IGHG3CHI3L1CAP1IGHG2IGHMIGKCP01623ORM1SH3BGRL3RETNLPAP06316P04438ZYXDCXRIGKV3-11IGHV1-2

Paper: PMC5834467
